Paper: PMC8620862
Gene lists read by software from the paper's tables and supplementary files (Rummagene). Names were converted to human gene symbols, whatever the organism studied; row order is not kept.

Column: pharmaceutics-13-01973.nxml--SNP
Caption: **Table 1**  Genetic polymorphisms considered for inclusionCXCL8NRP1ARMS2CFHHTRA1F13A1VEGFA
Genes (6): VEGFA, CFH, NRP1, ARMS2, CXCL8, F13A1
